Paper: PMC9769039
Gene lists read by software from the paper's tables and supplementary files (Rummagene). Names were converted to human gene symbols, whatever the organism studied; row order is not kept.

Column: 13148_2022_Article_1402.nxml--Unnamed_0
Caption: A general overview of the most characterized acetyltransferases is provided in Table **1**  Major eukaryotic acetyltransferasesHATNAA60KAT2AKAT2BNATNatBNatCNatDNatENatFNatGNatHKAT6AKAT6BKAT7KAT8KAT3B
Genes (11): NAA40, KAT2B, KAT7, TMPRSS11D, KAT6A, KAT8, BRD2, KAT6B, NAA60, KAT2A, EP300
